Source: Rummagene, which extracts columns of genes from supplementary tables. Genes are given as human symbols even where the study used another organism, and not in the table's order.

Genes (8): GPX4, MAP1LC3A, MFN1, MFN2, OPA1, PINK1, SOD1, SOD2
Column: v1.xml-Table_1-Antibody

Paper: PMC11335316
